Source: Rummagene, which extracts columns of genes from supplementary tables. Genes are given as human symbols even where the study used another organism, and not in the table's order.

Genes (50): ACSL4 AQP5 ATP5MK CAPZA2 CAV1 CCND1 CDKN2A COL11A1 COL18A1 COL2A1 DUT EMB EMP3 FABP5 FN1 GAPDH GNG11 GPX2 H2AZ1 HMGB1 HMGB2 HSPE1 IFITM3 IGFBP4 IGFBP7 LGALS1 MGP NME1 NPM1 PGAM1 PGLYRP1 PKM PLA2G7 PPIA RAN RBP1 S100A6 SERPINE2 SERPINH1 SLC25A4 SLPI SPARC SPATA7 SPP1 TES TIMP1 TUBA1B TUBB VIM WFDC2
Column: 12943_2025_2331_MOESM4_ESM.xlsx-Sheet1-HUMAN_gene

Genes (119): ACSL4 AEBP1 AHRR ALDH1A3 AQP5 ARHGAP21 ATF3 BHLHE40 CADPS2 CCL2 CCND1 CD14 CDKN2A CDKN2B CENPA CKS2 COL18A1 COL2A1 COL9A1 COL9A3 CPE CSN1S1 CSN2 CSRNP1 CXCL1 DAP DCTPP1 DDIT3 DNAJB1 DNMT3A DUT EGR1 EGR2 EGR3 EIF2B4 ELF5 EMB EMP3 EPCAM ESR1 FABP5 FGF2 FGF8 FGFR1 FGFR2 FN1 FOS FOSB FOXA1 FOXC1 FOXC2 FOXD1 FOXS1 GNG11 GPX2 HMGA2 HMGB1 ICAM1 IER2 IGFBP4 INTS1 JUN JUNB JUND KIT KRT14 KRT5 KRT8 LGALS1 LPL MAP4K4 MGP MIA MMP10 MMP3 MRPS5 MSX2 MYO9B NOP56 NR4A1 PDGFRA PECAM1 PGAM1 PGLYRP1 PLA2G7 PPP1R15A PRLR PRP4K PRRX1 PRRX2 PTPRC RAD9A RBM6 RFX8 RRBP1 SERPINE2 SLC4A11 SLPI SNAI1 SNAI2 SOX10 SOX4 SPARC SPATA7 SPP1 SULF2 THOC2 TMEM132A TOP2A TWIST1 TWIST2 UBC UBE2C UPF2 USP34 VIM WFDC2 ZEB1 ZMYND8
Column: 12943_2025_2331_MOESM5_ESM.xlsx-Sheet1-Marker

Paper: PMC12036258
